Source: Rummagene, which extracts columns of genes from supplementary tables. Genes are given as human symbols even where the study used another organism, and not in the table's order.

Genes (6): TFF1, GREB1, CCND1, GAPDH, MYC, PGR
Column: bvad080.pdf-3-Gene

Paper: PMC10318621
